Paper: PMC5419875
Source: Rummagene, which extracts columns of genes from supplementary tables. Genes are given as human symbols even where the study used another organism, and not in the table's order.

Column: v1.xml-Table_2-Gene
Genes (12): FOXK2, MNDA, CPNE2, SOCS3, CLEC16A, CPT1A, DUSP6, SLC43A1, SBNO2, MIDEAS, DPF1, ABCG1
